Paper: PMC6713936
Gene lists read by software from the paper's tables and supplementary files (Rummagene). Names were converted to human gene symbols, whatever the organism studied; row order is not kept.

Column: Table_1.DOCX-0-Gene
Caption: compared by the 2–ΔΔ Ct method. Primers used for each gene are listed in **Supplementary Table S1**  Click here for additional data file
Genes (10): CD36, IL6, TRAF6, ABCG1, TLR4, VLDLR, CETP, LDLR, SCARB1, TLR2
